Source: Rummagene, which extracts columns of genes from supplementary tables. Genes are given as human symbols even where the study used another organism, and not in the table's order.

Genes (5): ABCC4, FN1, SLC2A9, GAPDH, ABCG2
Column: jvi.01031-25.nxml-TABLE_1-Gene_name

Paper: PMC12645968
